Gene lists read by software from the paper's tables and supplementary files (Rummagene). Names were converted to human gene symbols, whatever the organism studied; row order is not kept.

Genes (9): CD44, ALCAM, ITGAV, KIT, PTPRC, CD34, ENTPD1, PECAM1, CD163
Column: 41598_2020_68223_MOESM1_ESM.docx-0-Target
Caption: factor receptor alpha [PDGFRα], another candidate from our membranome study (Fig. 2D; SI Fig. **S1**)  Supplementary file1 (DOCX 7075 kb)

Paper: PMC7347632
